Source: Rummagene, which extracts columns of genes from supplementary tables. Genes are given as human symbols even where the study used another organism, and not in the table's order.

Genes (185): HLA-DRB5, AP2S1, CLTC, HLA-DRA, HLA-DRB4, ARF1, FCGR2B, PSMA5, PSMD8, PSMD9, PSMF1, KIF2A, FCER1G, ACTR1B, CLEC4M, CAPZA1, HLA-DRB3, KLC1, AP1B1, AP2M1, SEC24A, TREM2, PSMC3, HLA-DQA1, NCF1, AP1S3, PSME1, AP2A1, CLEC4A, KIF4A, TAPBPL, PSMD14, CTSS, ERAP2, PSMC2, PSMB11, FCGR1A, SEC23A, IFI30, KIF18A, ITGAV, DNM2, PSMB9, DYNC1I1, PSME3, PSMC4, PSMD5, HLA-DOB, ACTR10, DYNC1LI1, VAMP3, SPTBN2, HLA-DOA, ERAP1, DCTN2, CD74, CTSL, PSMB2, PSMC1, HLA-F, PSMA4, PSME4, PSME2, PSMA8, MARCHF1, KIF3C, ITGB5, B2M, AP2B1, SEC24D, KIF3B, CAPZB, KIF26A, SEC24B, PSMB4, CAPZA2, HLA-DPA1, DYNC1I2, SEC31A, RILP, PSMA3, IKBKG, AP2A2, PSMD10, PSMB1, PSMC6, CHUK, KIF5A, TAPBP, KIF11, PDIA3, PSMB5, CALR, PSMD11, AP1S1, KIF4B, DCTN4, SEC13, HLA-DQB1, CTSV, CANX, PSMC5, CENPE, PSMB3, NCF4, PSMD13, CD36, PSMB10, CYBB, DYNLL1, PSMD7, DCTN5, SEC24C, TRAF6, PSMA6, PSMB8, PSMB7, OSBPL1A, NCF2, CLTA, HLA-G, HLA-DQB2, HFE, KIF2C, AP1S2, KIF15, PSMB6, ACTR1A, CD207, LAG3, LNPEP, AP1G1, SH3GL2, PSMD2, SNAP23, CYBA, CTSD, CTSE, SEC22B, DCTN3, PSMD3, HLA-E, RACGAP1, PSMD1, KIF2B, CD209, CAPZA3, HLA-DMA, RAB7A, SAR1B, BCAP31, AP1M1, HLA-A, PSMD4, LGMN, DYNC1LI2, HLA-DQA2, HLA-C, HLA-DRB1, TAP1, KIF3A, DCTN6, ACE, PSMD6, HLA-DPB1, HLA-DMB, PSMA2, PSMA1, KIF22, KLC2, TAP2, AP1M2, VAMP8, DYNLL2, IKBKB, HLA-B, PSMD12, DCTN1, MR1, KIFAP3, DYNC1H1, PYCARD, PSMA7, CTSF, SLC11A1
Column: 41467_2021_21043_MOESM6_ESM.xlsx-Supplementary_Data_3-Unnamed_6
Caption: T and NK cell populations. We grouped all 141,875 T and NK cells into **3**  Supplementary Data 3

Genes (87): IL3RA, CASP9, TNFRSF1A, IKBKB, IKBKG, PPP3R2, ENDOD1, NGF, CYCS, BIRC2, APAF1, TRAF2, BID, IL1R1, BIRC3, AKT3, CHUK, IL1A, IRAK1, TNF, CASP6, IL1RAP, PIK3R3, PRKAR1B, BCL2, TNFRSF10D, PPP3CB, TNFRSF10C, ATM, CSF2RB, DFFB, IL1B, PRKACA, PIK3CA, RELA, CASP10, MYD88, IRAK3, FASLG, BAD, PRKX, TNFRSF10B, TNFRSF10A, CAPN2, DFFA, PRKAR2B, MAP3K14, IRAK2, TNFSF10, PPP3CC, PIK3CB, IRAK4, TP53, CASP3, PRKACG, XIAP, IL3, CASP7, PIK3CG, BCL2L1, NTRK1, CFLAR, PIK3R2, AIFM1, CASP8, PRKAR2A, TRADD, CHP2, BAX, PIK3CD, PIK3R5, FADD, AKT2, PRKACB, ENDOG, AKT1, FAS, PPP3R1, PRKAR1A, EXOG, CHP1, CAPN1, PIK3R1, PPP3CA, NFKB1, NFKBIA, RIPK1
Column: 41467_2021_21043_MOESM6_ESM.xlsx-Supplementary_Data_3-Unnamed_7
Caption: T and NK cell populations. We grouped all 141,875 T and NK cells into **3**  Supplementary Data 3

Genes (40): AGER, DHRS2, TMEM176A, SPI1, LYN, RELB, BATF, IL4, LILRB2, TMEM176B, BATF2, TRAF6, HLA-G, IRF4, TGFBR2, LGALS9, RBPJ, TRPM2, GAS6, FCGR2B, UBD, F2RL1, FLT3, DCSTAMP, CEBPB, GATA1, CCL19, AXL, AZI2, HMGB1, PRTN3, CAMK4, TREM2, BATF3, CSF2, ZBTB46, CCR7, LILRB1, PSEN1, TGFB1
Column: 41467_2021_21043_MOESM6_ESM.xlsx-Supplementary_Data_3-Unnamed_8
Caption: T and NK cell populations. We grouped all 141,875 T and NK cells into **3**  Supplementary Data 3

Genes (9): PDCD1LG2, SOCS3, EBI3, IDO1, SOCS1, IL4I1, SOCS2, CD274, CD200
Column: 41467_2021_21043_MOESM6_ESM.xlsx-Supplementary_Data_3-Unnamed_9
Caption: T and NK cell populations. We grouped all 141,875 T and NK cells into **3**  Supplementary Data 3

Paper: PMC7854640 (part 3 of 3)
